Paper: PMC6614118
Gene lists read by software from the paper's tables and supplementary files (Rummagene). Names were converted to human gene symbols, whatever the organism studied; row order is not kept.

Column: 97320630015430.nxml--Gene
Caption: as well as 57, 58 bHLH domains in Homo sapiens and Mus musculus, respectively (**Table 1**)  Summary of the OLIG family of TF�sOLIG1OLIG2OLIG3BHLHE23BHLHE22NEUROD1NEUROD2NEUROD4NEUROD6NEUROG1NEUROG2NEUROG3BHLHA15ATOH1ATOH7ATOH8FER3DLSCXTCF15HAND1HAND2PTF1ATWIST1TWIST2ASCL1ASCL2ASCL3ASCL4ASCL5TAL1TAL2NHLH1NHLH2TCF21MSCTCF24MESP1MESP2BHLHA9LYL1TCF23FIGLATFAP4MSGN1MLXIPLHES3Total
Genes (45): TWIST1, OLIG1, LYL1, ASCL2, TCF23, TAL2, TFAP4, ATOH8, HAND1, SCX, BHLHA9, ATOH7, TCF15, NEUROD6, MESP1, OLIG3, TAL1, NEUROD2, MSC, ASCL3, MESP2, NEUROG3, NHLH2, NEUROG2, BHLHE22, ASCL4, NEUROG1, FIGLA, NEUROD4, NEUROD1, HAND2, TCF24, BHLHA15, MLXIPL, ASCL1, ASCL5, PTF1A, MSGN1, ATOH1, BHLHE23, NHLH1, TCF21, HES3, OLIG2, TWIST2
